Paper: PMC5312299
Gene lists read by software from the paper's tables and supplementary files (Rummagene). Names were converted to human gene symbols, whatever the organism studied; row order is not kept.

Column: oncotarget-07-59115.nxml--Gene
Caption: per FFPE tissue and used to generate single-strand libraries. For exome sequencing on average 3**4**  Coding missense SNV called in exome sequencing dataNRASTTNIGF2BP3KRTAP4-6CDH7NOTCH2NLZDHHC11MUC20OR4N2POTEGNBPF10KMT2CANKRD20A4RGPD3SLC10A2SIRPAMAGEC1CD209DTX2IFNA14HRNRPRB4DDX11KRT86TBC1D2BPRDM9
Genes (24): CDH7, TTN, PRB4, PRDM9, MAGEC1, IFNA14, KMT2C, IGF2BP3, ZDHHC11, KRTAP4-6, KRT86, POTEG, SLC10A2, MUC20, DDX11, RGPD3, NBPF10, CD209, OR4N2, TBC1D2B, NRAS, HRNR, DTX2, SIRPA

Column: oncotarget-07-59115-s002.ods-A8231-Gene_refGene
Caption: these variants have previously been reported in various types of cancer [18] (Table 4, **Supplementary Table S6**)
Genes (538): KIAA0586, NOS3, ARID1B, ABCC1, RFPL4A, NLGN1, ATP13A4, PLA2G3, OR2T8, SP140, CCZ1, ARHGAP21, TAS2R40, POTEI, MUC21, AHNAK2, TRPM7, STRADB, PPRC1, USP17L3, MYLK, OR11H2, OR10G9, MRGPRX1, SCN4A, CD163L1, NFRKB, CLASP1, PCDHB4, LBP, PDPR, TCEAL5, KLK3, KRTAP9-9, MADCAM1, C4BPA, CGB1, FOXD4L1, NLRP8, NACAD, OR2T27, DDX11, GLI3, POM121C, LPP, DMXL2, HLA-C, FGD6, SP140L, C1QTNF9, PRAMEF1, ITGA5, NBPF8, HLA-DQA1, PARG, FXR2, MS4A4A, PRAMEF2, PCDHB6, USP17L2, TCP11X2, WWTR1, ERICH6B, KLK6, SIGLEC12, FBXW10, HLA-DOA, PCDHA6, ZSCAN31, NOMO2, PGA3, KCNA3, UBE2O, GOLGA8H, PRB1, CDKN1B, ANAPC1, KRTAP10-1, KRTAP9-1, TCF7L2, UGT2B11, NADSYN1, USP18, FAM120B, RAB3GAP1, COL7A1, EIF2B5, ADGB, PSG3, POTEJ, DEFB126, RHO, SPDYE6, CTAGE4, SLC8A2, SUSD2, MED12L, GAGE12J, OPN1LW, OR5K1, VCX, KRTAP4-8, FBN1, KRTAP4-6, ETV5, HCAR3, POTEE, CBX4, SLC39A7, TUBA3D, HLA-DPA1, CLEC18B, SLC26A8, RNPEP, OR2T12, FUT8, PAPPA2, OR8B2, NOMO1, KIR3DL2, OR4N4, TAB2, PGA5, USP17L7, HIPK1, GRM3, FFAR3, USP17L19, PSD3, C2CD3, RHBDF2, PSPC1, OR9Q2, ZSCAN29, TTBK2, GOLGA8K, F5, FBXO45, OR4M1, TUBA1B, ZNF705D, SSTR2, GRIN2B, SORCS1, GOLGA6L9, PILRA, PIK3CA, PRDM9, GGT1, NPIPA1, MIOS, TP53BP1, ANKRD18B, LRRC37B, TNN, PPIAL4G, SPDYE3, PATJ, CYP3A5, KLHL1, EIF3A, NBPF15, PRAMEF5, AKAP6, CNPY4, ADAMTSL4, FOXN3, OTUD7A, KRTAP4-7, MUC5B, ANKRD36, OR10G4, ST6GAL2, CASR, CUX1, CTAGE6, NBPF3, DCAF1, AGAP4, MUC6, ACAN, ILF2, TNNC2, TEX38, SLC9A4, SLC35E2B, PCNX2, FOXD4L6, FAHD2B, DEFA1B, KRTAP9-2, LRRC37A, KRT74, OR4M2, PRH1, CR1L, MUC4, KRT3, PCDH9, ZDHHC11, AGAP9, NECTIN4, TBC1D2B, TEX47, PRR29, RSPH9, NEURL4, KRTAP10-2, PRKD1, MUC17, FCGBP, SPATA31D4, TUBB6, IPO4, PDZD9, HYDIN, GOLGA8B, GOLGA8R, MUC2, MUCL3, SULT2B1, RGPD3, NLRP3, RIMBP3, RPRD2, ENDOU, NPIPB9, LIMA1, KRTAP1-1, BNC2, VEZT, TUBGCP4, USP32, NBPF4, PRH2, STRC, KRTAP4-11, LIX1L, SEMA4G, PEX10, POTEG, GNAQ, POLR1A, CAP1, SPN, SPEF2, CAPZA3, IFITM3, PGA4, CRLF2, CTAGE15, MASP1, BRD2, OR5H1, FLG, UGT2B28, PIH1D1, KRCC1, FMN2, VPS13D, CYP4F2, NUTM2A, ANKRD30B, VWA3B, OR51A4, ITPRIPL1, SLC16A5, GSTM4, TUBA3C, TIMM23B, OR11H1, COL11A1, SPATA31A1, SLC35G5, FIGN, RAET1G, OBSL1, POTEF, PGAP4, PPP1R15A, AGAP5, FOXD4L4, MUC12, ELMOD3, CGB8, HIVEP3, VEPH1, USP17L10, USP4, ABCB1, ANKRD17, ADGRL3, KRTAP5-4, SLC35G6, FBXW10B, SPATA31A3, MICA, SPATA2, STON2, FKBP5, TBL1XR1, EDC4, RGPD4, SCNN1A, SCN9A, STEAP1, RGP1, LRRC37A3, ATF1, NPIPB6, AKAP10, FANCG, ZNF318, ZNF217, USP17L17, CR1, HRNR, PDE4DIP, ZNF514, SEC23IP, UPK3BL1, PRB4, HLA-DQB1, APOBEC3F, SLC35G4, KRTAP10-6, HDLBP, OR3A2, CLEC18A, SLC17A4, OR2M5, NCOA6, OR11H12, CRTAC1, TTN, PLIN4, PPFIBP1, TAS2R46, POTEC, GNAT3, DNHD1, OR2A25, PRAMEF19, TNS3, WDR7, SSX7, ADGRF1, PCDHA7, LEF1, POLR2J3, KRTAP10-7, KRTAP10-3, ASAP2, ZNF276, CECR2, OR2T33, H2AC13, OXCT2, ARHGEF11, ZNF207, NBPF12, CSF2RB, CDH7, GOLGA6L4, PPIP5K1, GOLGA8A, NBPF11, PKLR, TNXB, OR4N2, PLSCR3, NBPF10, IFNA21, RAB40B, PSG4, PROK1, LCP2, PHC1, CHD9, BTN3A1, WIPF1, PRB2, FSCB, OR2T2, RAB6D, MDN1, APOBEC2, NELL1, YEATS2, POTEH, AKAP11, SPATA31D3, KMT2C, FER1L6, EHBP1, HCAR2, KRTAP9-4, ITGAM, LEMD1, OR2G3, PRB3, PLXNA4, ZNF552, CNTN5, WDR72, ANO10, TMEM87B, NBPF14, MKI67, QRICH2, OR5H14, PRG4, CHD3, HLA-DRB1, MYH14, DDX47, HLA-DRB5, GOLGA8O, RBFOX2, NUP210L, RPL12, LRP1B, LILRA4, NHEJ1, SPDYE1, PCDHB13, POTEM, MYBPC2, ANKRD36B, USP17L1, KRTAP5-5, IGF2BP3, RHCE, DEFB129, NRAS, CRYBG2, SPATA31A6, KRTAP1-3, CTAGE9, INHBE, SVIL, RASA4B, PDE1A, TMTC1, FREM2, GPR65, NUTM2B, LRRC37A2, DNAH6, FOXO3, MROH2A, KBTBD6, FAM186A, KRTAP4-12, VCX2, GOLGA8M, CNTNAP3B, GOLGA6L10, TIMM23, USP17L15, GGCX, MUC13, KRTAP5-3, GGTLC2, PCDHA11, SPATA31C2, ATXN2, CLEC18C, ZNF239, NBPF20, OR2L3, CDK11B, USP17L13, ANO1, TMEM39A, KRTAP10-12, HIVEP2, FRG2C, NPIPB5, TRIM16, EIF5AL1, IFTAP, SF1, IGFN1, VCX3A, NEB, FOXD4L5, CNTNAP1, EPPK1, IL40, ZNF705A, HLA-DQB2, CGB5, GAGE1, CDH10, GCNA, POM121, BTN1A1, ESRRB, TAS2R8, VCX3B, SIPA1L1, ZNG1E, LILRB4, SPATA31C1, MT1E, TBC1D3B, GOLGA8J, PKP4, BFAR, RYR2, MTO1, OR1E1, DMBT1, IK, TEX35, KRTAP4-9, POLE3, DEFB4A, FRG2B, DUSP16, KCNA5, ZP3, POLR2J, KLRC2, TXNDC2, AGPAT1, POTED, NCAN, OR10G8, IDH1, ZFHX4, SH3GL1, FRG1, FAM86B2, UGT2B4, FAM86B1, GOLGA8N

Column: oncotarget-07-59115-s002.ods-A8233-Gene_refGene
Caption: these variants have previously been reported in various types of cancer [18] (Table 4, **Supplementary Table S6**)
Genes (89): SPATA31A3, CTAGE6, USP17L15, USP17L3, HRNR, RGPD4, ACRBP, HSPA6, EEF1A1, NBPF8, NOTCH2, PSG5, NPIPB9, RGPD3, OR11H1, NOMO2, PRAMEF2, FOXD4L5, KBTBD6, PTPRB, SCN9A, FAM86B2, MUC20, GOLGA8N, ZNF552, GOLGA8O, OR4N2, ZNF705A, PRAMEF19, USP17L10, ANKRD36, TCP11X2, GNAQ, PDE4DIP, AMY2A, EPPK1, MUC12, AGAP5, POTEG, GOLGA8R, POTEM, WASHC1, FCGR2B, NBPF15, GPSM3, OR11H2, POTEJ, HLA-B, CLCN5, NBPF12, POTEF, POTEH, NPIPA1, NFIX, USP17L13, AGAP4, NPIPB6, ENPP3, FAM86B1, PMS2, NBPF10, ZDHHC11, ANKRD36B, LRRC37A, USP17L19, NBPF11, NBAS, LRRC37A3, NBPF14, USP17L17, ZNF302, NPEPL1, GOLGA8H, RASA4B, PIK3CA, RANBP2, EIF2B5, CTAGE15, FCGBP, CTAGE4, LRRC37A2, UBE2M, OR11H12, NPIPA5, PLAGL2, GOLGA8M, GPC2, MUCL3, NBPF20

Column: oncotarget-07-59115-s002.ods-A8239-Gene_refGene
Caption: these variants have previously been reported in various types of cancer [18] (Table 4, **Supplementary Table S6**)
Genes (56): USP17L1, NPIPB5, LRRC37A2, POTEH, SPATA31A1, GNAQ, TIMM23, OR11H12, PRB2, USP17L3, PSG5, CTAGE15, NBPF20, TRIM64C, NBPF8, NPIPA5, LRRC37A, USP17L10, ARHGEF5, GOLGA8J, GOLGA8K, ZNG1B, USP17L19, POTEM, NBPF11, POTEC, PRAMEF5, USP17L13, RHO, NBPF15, ZNG1E, ZNF705D, NBPF10, CTAGE6, KMT2C, MUC12, USP17L8, PPIAL4G, SPATA31A3, EIF2B5, MUC4, USP17L4, NPIPB6, IGFN1, USP17L15, SPDYE6, OR11H2, WASHC1, FBXW10, POTEG, GOLGA8M, GOLGA8H, NBPF12, NBPF14, LRRC37A3, USP17L17

Column: oncotarget-07-59115-s002.ods-A8240-Gene_refGene
Caption: these variants have previously been reported in various types of cancer [18] (Table 4, **Supplementary Table S6**)
Genes (24): NBPF12, MUC12, USP17L13, GOLGA6L4, USP17L19, NBPF8, GOLGA6L9, RHO, NBPF10, KMT2C, NBPF11, GAGE1, MUC2, NBPF20, NBPF15, USP17L17, PIK3CA, EIF2B5, NBPF14, NBPF9, RGPD3, POTEG, GNAQ, USP17L15

Column: oncotarget-07-59115-s002.ods-A8244-Gene_refGene
Caption: these variants have previously been reported in various types of cancer [18] (Table 4, **Supplementary Table S6**)
Genes (539): PLEC, TFIP11, CTAGE4, SLC35G4, VPS33A, FOXD4, PRAMEF19, KIRREL3, DYNC1I2, MDH2, TLK2, EVC2, PSMB8, POTEC, SLC34A1, HRNR, BOC, TPTE2, LAMB4, SLC12A1, OR10G9, CEACAM6, FOXD4L3, POU2AF3, CYP4A11, SLC35G5, SRBD1, MBD3L5, MADD, LRRC37A2, LST1, OR10H1, FRG2B, MIDEAS, NOMO1, SKA3, MBD3L4, IFNA10, EDEM2, SPATA31H1, HLA-DQB1, KRTAP5-5, PRAMEF4, SH2B1, NEB, CES3, PCDH1, CD8B, P4HTM, KRTAP10-7, ABLIM3, SPATA31A1, PRAM1, AGAP4, MAGEC1, HELZ, ANO2, CLOCK, ZBTB22, IMPA1, MUC20, LMNTD2, ACOT11, TUBA3D, DGCR8, MAP1A, OR2J3, USF1, BTNL8, LRFN5, SPDYE6, TNXB, KRTAP4-11, BRD9, GOLGA8A, BRAF, PRAMEF12, HLA-DQA2, RGPD4, KRTAP4-6, PER3, NANOG, LDHAL6B, OR11H1, COL12A1, DCDC2, EOLA2, RNF130, KIF9, PGBD1, PRAMEF1, KCTD15, MPDZ, POTEG, GOLGA6A, IFT172, MADCAM1, KIF7, FAM86B2, GOLGA8H, GOLGA6L4, FASN, DGAT2, LAG3, UNC13A, RASA4B, HKDC1, FOXD4L6, NUTM2A, DPYD, R3HDML, SPATA31A6, ST6GALNAC1, TXNDC2, AHNAK, SLC8B1, PPIA, TMEM179B, LIAT1, GOLGA8B, ADSS1, ZNF417, KCNH7, EML5, KRTAP9-3, BMP8B, OR10G8, AGAP6, KRTAP4-7, KRTAP9-2, BTN2A2, ATP6V1A, OR11H2, PSPC1, GJA1, EVPL, CACNA1B, CST1, LAMA1, ACSM2A, SLC36A1, IQCN, MED21, SORD, CR1, SPDYE1, KRTAP5-2, NOMO3, PTPRO, RFX3, CTAGE15, FFAR3, KIR2DL1, PRR21, MVP, PGA4, TMEM176B, NUTM2B, CERS2, BOD1L1, APBB2, LONP1, POTEM, KRT6B, SHE, TTN, PERM1, H1-1, HCAR2, FCGBP, NR4A1, USP17L2, CLEC18C, RPTN, HHLA1, USP17L13, GOLGA8N, B4GALT1, PRKN, RGPD3, KRTAP4-9, POTEH, PGA3, NPIPA1, UBD, F5, SOX5, ANP32A, ELAC2, OR2L3, ADGRE3, USP17L4, KMT2C, EPHB4, FAM90A1, ZNF805, ZNG1E, TMEM185A, GCNT2, GOLGA6C, GOLGA6L10, FOXK1, ANKRD36B, OR4M2, VCX, ACOX1, OR3A2, SP140L, FAM86B1, SPATA31A3, ZNF451, FBXO7, ORM1, EXO1, NWD1, FRY, BARX2, DHRS4L2, FOXD4L5, CNTNAP3, GOLGA8K, PRB1, NBPF8, MUC4, CHD4, ZNF641, SPDYE5, IQCE, CYP2A7, STK10, HLA-DRB5, OR11H12, MYLK, FLG, BHMT, NUGGC, PIERCE1, CCZ1, SPARC, NUP188, SLC35E2B, AREL1, KBTBD6, RAB6D, ZNF511, MUL1, ANXA8, SIRPA, PRB2, PTBP3, KLRC2, KAT6A, PRAMEF17, RIMBP3, PSG11, GCC2, NOBOX, GEMIN5, RHPN2, CD163, MYOT, MVB12A, KRTAP10-6, CLTCL1, GOLGA6B, TUBGCP6, OR8K1, LRRC37A3, KRTAP5-7, GOLGA8R, IQGAP3, PLBD2, OR13C2, ABHD12B, EEF2KMT, OR4N2, NBPF14, DMBT1, MUC17, SIGLEC12, NBPF12, GREB1L, PAMR1, NOMO2, OTOP1, RPS6KL1, LYG1, CES1, MYOM1, AHNAK2, PDE4DIP, KIR2DL3, PCDHB16, PTPN21, PCDHB12, KRT5, MUC22, COL6A5, B4GALT5, MUCL3, TRRAP, ZNF705G, LILRA1, PSG2, ZNF705B, PCDH12, OR2T2, GNAQ, TIMM23, ADAMTS7, KRTAP10-2, ZNF552, OR1E1, OR2T33, GBX2, OR2T12, CLEC18B, GZMH, MAP6, NPIPB9, SPDYE3, CAPN11, GSN, PRB3, NBPF20, RAB40AL, KMT2D, SCN9A, POTEJ, MUC21, OTOG, ZNF705A, HLA-C, WASHC1, VIT, GH2, TMEM131, EPPK1, MUC2, FAM186A, IFITM3, BANK1, CYP2A6, ZNF479, PRAMEF2, USP17L19, POM121, ZNF658, POLR2J3, ROPN1B, TRAM2, TCHH, BPIFA3, LILRB2, TIMD4, SLC39A8, MDC1, PML, FOXD4L1, RABEPK, OR2M2, ZNF98, PRB4, KAT6B, GOLGA8O, TRANK1, TSPAN17, UPF1, CCDC171, BTBD17, TJP3, OR5H1, RSKR, USP17L3, SCNN1B, CYTH1, GNAT2, SLC2A3, TMTC1, AGAP9, TUBA3E, TENT4B, ASH1L, ZNF705D, PCDHB15, ADAM19, GABRR2, LSR, DUOXA1, DMRTB1, PRDM9, MYO9A, MUC6, PRH2, RIPOR2, KRTAP4-8, ANKRD28, UBN2, PRAMEF5, ANKRD6, ADH1B, OR2M7, PDE2A, UQCRFS1, CRYBG2, RHBDL3, ANKRD36, TP53BP1, USP17L1, OR2T4, ATAD3C, EIF2B5, KRTAP9-8, DHRSX, GGTLC1, OR2T8, OR5H14, PHC1, POLR2A, CSH1, GOLGA8J, USP17L10, MUC16, SUSD2, TARS2, CLEC2D, LIFR, VWA3B, MUC5B, UBE2N, CLEC18A, NACAD, NPIPB6, NBPF3, LRRC37A, SPAG11B, CECR2, PIGO, SLC10A2, SP140, SMIM7, IFNA7, INPP4A, OR5M10, ARL6IP5, FRG2C, AMT, PIK3CA, HLA-DRB1, GTF2H1, TNRC6C, CNTNAP3B, OR5M1, FAM120A, MKI67, PCDHB13, GOLGA6L9, KRT6A, SEMA3D, C1QTNF9B, SIPA1L1, FBXW10, CTNND2, POTEF, THEMIS, PTK2B, AFAP1L1, SPATA31C2, USP17L7, SLC2A4RG, NBPF11, SULT1A1, GUCY1B1, PLIN4, TCP11X2, MUC3A, TMEM236, OR4N4, USP17L8, H2AC1, CTAGE6, NBPF15, SHISA4, GPRIN2, MUC12, OR13C5, POTEI, TMEM94, FAM153A, GOLGA8M, DIS3L, KRTAP5-4, MRPL38, TPP1, TNS2, TBC1D28, FAT2, ANAPC1, SEPTIN1, TRMU, NBPF10, PARG, PGA5, OR56A3, NUTM2G, KRTAP10-1, XRRA1, PRH1, DCHS1, GNL2, IGFN1, AGAP5, PSG3, FOXD4L4, PCDHGC5, POTEE, UGT2B11, OR10G4, SIRPB1, TIMM23B, POTED, NPIPB5, USP17L15, BAIAP2L2, USP17L17, NOTCH3, KRT6C, COL7A1, PFDN2, AS3MT, LAMC2, OR6B2, CUBN, PPIAL4G, TSPOAP1, OXCT2, SMIM17, LAMB2, SRRM5

Column: oncotarget-07-59115-s002.ods-A8245-Gene_refGene
Caption: these variants have previously been reported in various types of cancer [18] (Table 4, **Supplementary Table S6**)
Genes (367): USP17L4, CR2, HLA-G, SYTL2, LILRB3, OR2T12, SF3A1, NBPF11, USP17L15, UGT1A5, ZNF343, CLEC18B, RRP15, NPIPB9, THEM5, AHNAK2, VCX3B, POTED, NECTIN4, TRIOBP, USP17L19, OR7A5, TRMT5, FAHD2B, KRT83, RGS3, OR4M1, SLC6A16, NOMO1, SPATA31A3, PRB4, FAM86B2, ISYNA1, CLEC18C, ACACA, SPATA31D1, IFNA10, ABCC8, ZFHX4, RGPD3, GTF2IRD2, MTA2, TUBA3D, COPA, KRT6A, NUP85, RHO, OR11H12, ARHGEF5, LRRC37A2, HLA-DRB1, A2ML1, TBC1D28, IGFN1, MICAL1, USP8, NBPF4, PRH2, FOXD4L6, MUCL3, CRYBG2, PRR21, OR5H14, KRTAP9-2, RBM6, GOLGA8O, FCGBP, FGFR2, PHC1, POLR2A, SPATA31D4, CR1, PPIAL4G, OR51A4, SPMIP6, NBPF10, SVIL, TNRC6C, MUC16, ZNF705G, SPATA31C1, SPATA31D3, TNXB, ANXA8, MUC5B, NBPF12, SUSD2, RP1L1, VILL, ZC3H11A, MAP6, ZNG1F, MKI67, GNAQ, NPTX2, CCZ1, LONRF2, CMYA5, ASH1L, POTEC, RGPD4, HLA-DRB5, RIMBP3, ATXN10, FAM186A, ARFGAP3, CSH1, GRIN3A, MUC17, IFNA13, POLR2J, PRAMEF4, SLU7, OR10H1, PLIN4, OR2T2, RFPL3, KRTAP9-8, KBTBD6, GAGE1, CNTNAP3B, LRRC37A, ANKRD36, OR1D2, SPAG11B, QRICH2, C1QTNF9, PARG, SPDYE1, KRTAP10-12, OR2T33, FAM120A, DMBT1, RFPL4A, MUC22, CYP21A2, DTX2, PKHD1, ANXA8L1, NBPF3, RANBP2, POTEF, HMCN1, STK36, GOLGA8H, ZNG1E, IFNA4, HLA-A, FAM90A1, MBOAT1, PCDHGA7, CGNL1, PABPC1, FLG, PRAMEF19, CUL7, DDX11, OR10H2, EPPK1, MUC4, KRTAP1-3, SPDYE6, ZP1, USP17L17, AQP10, SLC18A1, MYBBP1A, CD163, AMY2A, ARHGAP31, USP17L7, PRAMEF1, POTEJ, CTAGE15, ACTR3B, CLEC18A, AGAP6, KRTAP1-1, ZNF705A, ZBTB9, TRIM49C, NBPF14, SFMBT1, CC2D1A, GOLGA6L9, HRNR, NBPF8, MRAP, SDK1, OR10G8, DNAH2, OR4D9, C8B, RGP1, OR11H2, FSCN3, CTAGE4, DHX38, POTEI, PTPRK, SMIM12, FLG2, TASP1, ZNF814, ADAM15, IFITM3, OR2T34, UBD, USP17L3, NOTCH4, RELN, NBPF20, GOLGA8M, USP17L8, TBC1D26, KNDC1, NBPF15, KRTAP10-4, PRB1, LRRC37A3, AHNAK, SCN9A, CYP2A6, SLC35G5, SRRM5, MAGEC1, HLA-DQB2, ANKRD36B, CTAGE6, OR4N4, RASA4B, KRTAP4-7, ACAD10, MUC7, POTEH, CD209, SI, OR2T3, PRG4, USP17L10, MUC12, POTEG, NFIL3, UCMA, MON2, NGF, OR1E1, OR3A2, USP17L13, ANKRD17, AGAP5, ABCB11, CNTNAP3, COL17A1, TCP11X2, GBE1, DCST2, KRTAP5-3, MYH2, GOLGA6L4, CDC25B, ADGB, MUC21, POTEE, GOLGA8B, OR10G4, KRT5, PRB2, SPATA31A1, HLA-E, FYN, TXNDC2, POLR2J3, OR6V1, POTEM, PIK3CA, GOLGA8K, ZNF705D, KLRC2, CTSS, OR4A5, SLC15A5, KRTAP10-6, GTF2IRD1, GOLGA8A, LIAT1, OR11H1, AGAP4, FBXW10B, KRTAP29-1, VWA3B, USP17L2, TSPY4, GCNA, PSG1, OR2T8, HLA-B, CNOT1, GNL1, FMN2, FAM187B, ACAN, UBXN6, MUC6, CYP4F2, LIMS1, GOLGA6L10, NBPF6, SPANXN2, PRAMEF5, SP140L, TTN, PTPRC, PCBP3, SH3GL1, MUC20, SLC35G4, SULT1A1, EIF3A, RAET1G, PDZK1, KRTAP9-9, PRDM9, PGA3, KRT6B, MYOT, SPATA31A6, FOXD4L5, FAM120B, ADAM29, GOLGA8N, COL27A1, TMPRSS11F, IFNA7, FOXD4L4, KRTAP5-7, KMT2C, NPIPB5, ARRDC2, PRAMEF2, OR4M2, EIF2B5, OR4N2, GOLGA8R, RAET1L, KRTAP5-4, IFNA14, FRG2C, GYS2, GAGE12J, OR2T4, ZNF417, VWDE, CANT1, KRTAP5-2, PDE4DIP, PRB3, RPTN, BRD9, OR13C5, ABAT, CLEC4M, CTAGE9, TIMM23, C21orf140, ADAM21, PER3

Column: oncotarget-07-59115-s002.ods-A8246-Gene_refGene
Caption: these variants have previously been reported in various types of cancer [18] (Table 4, **Supplementary Table S6**)
Genes (455): MUC3A, OR1L4, PRR21, UNC119, ORM2, VWA7, DMBT1, NBPF11, ITIH2, PLEKHG6, KRTAP4-6, CDHR3, GON4L, OR1E1, PLIN4, GOLGA6B, FRG2C, KRTAP5-2, USP17L1, GABRG2, CHD6, WASHC2C, PSG1, KRTAP10-6, ZNF485, FRG2B, NOMO1, MRPS24, ADAM21, CLEC1B, SPATA31D3, OR2T3, HLA-A, SPANXB1, SULT1A2, FDXACB1, GOLGA8R, ELP1, SPATA17, NBPF4, SPDYE1, FOXD4L4, NBPF8, POTEI, GOLGA6L10, KEL, SFTPA1, MYOT, WDFY3, MUCL3, CLEC18B, COL6A5, OR11H12, NTMT1, SPAG17, SLC2A3, MUC22, ZP3, GOLGA6A, HP, SPDYE5, TUBA4A, OR3A2, TPSAB1, OR2T34, NBPF12, PRDM9, ASH1L, POTEJ, UHMK1, KRT8, OXCT2, ACSM2B, FOXD4L3, ZNF70, TDRKH, DNMT3B, PHC1, LPA, MAN2A2, PGAP2, MUC5B, OR2T33, PKLR, DNAH1, SPATA31A1, OR10H2, SLC35G6, POTEG, SPATA31D4, KAT6A, CD200R1L, OR8G5, ZNG1F, KIR3DL2, LHX9, FAM90A1, NOMO2, SIRAL2, PRAMEF2, SPATA31H1, SEC24B, SUSD2, CHIA, EP300, DNAH7, UGT1A7, CST2, USP17L15, ZNF257, MICB, CR1, KRTAP4-7, FMN2, CGB1, C7orf57, NBPF3, EIF4H, PRB2, SLC35E2B, PSG3, CTAGE6, RSKR, CNTNAP3B, NELL2, GMPR2, STX5, PCDHA3, SPATA31A6, DRD5, FBXW10, MUC2, PRSS58, ZNF100, PCDHA10, RNF175, FCGBP, OR5K2, KRTAP9-2, OR10G4, PRAMEF1, NBPF15, FAM186A, PLEKHA5, UBD, POTEM, KLRC2, NPIPA1, NAPEPLD, ARGFX, MAN2B1, POTEF, APBB2, PIGR, CARMIL1, GOLGA8H, IGFN1, XKR8, VCX3A, AGAP4, TARP, MUC7, FLG, USP4, TMEM185A, OR51A4, DDX11, KRTAP5-1, HLA-DQB1, POTEH, PPEF2, OR2A7, FANCD2, FPGS, PSG5, MED11, NBPF10, KRTAP5-5, ANKRD36B, GOLGA8J, NWD1, MUC6, TTN, PPIAL4G, SLCO1A2, OSBPL8, ERMAP, OR5H14, H1-1, OR10G9, ORM1, USP17L3, PSG2, KRTAP9-9, SNIP1, SGPL1, CLCN5, CAPRIN2, USP18, LRP12, NUTM2B, LOXL3, PSG11, FAM86B2, PDPR, PARG, MFGE8, ARHGEF5, ZNF705B, H2BC15, PABPC1, HLA-DRB1, TBC1D2B, PRELP, HLA-DQB2, EIF2B5, USP17L10, AHNAK2, SPEF2, SNAPC3, TNNC1, PSPC1, MYLIP, WDR64, SLC24A5, ASAP2, GASK1A, MUC12, EPHA2, TCAF2, USP17L17, BCLAF1, LRRC37A2, LRRC7, OR2T8, TIMM23B, CTAGE4, DOP1A, ZKSCAN1, TBX20, PSG8, ANKRD30A, POTEE, CNGB1, TPTE, WASHC1, PLPBP, FOXN1, GOLGA8O, COL11A2, INO80, DEPTOR, USP17L13, PALLD, TRIM49C, ENO1, KRTAP10-12, PCDHA13, BIRC5, RNF115, QRICH2, CLTCL1, RCOR3, OR51A7, HLA-C, OR2L3, PTH, PIK3CA, PIGG, F5, USP17L19, CAPZA3, KDM1A, SPATA31C2, CPS1, POLG, ZNF585B, UGT2B11, PKP4, OR2T2, MADCAM1, KMT2C, CYP2A6, MBD3L5, CTAGE15, ACAN, DPH2, GTF2IRD2, NANOG, ACOT2, OTOP1, BRINP3, KRT86, OR2T12, APOB, IFITM3, RASA4B, GOLGA8N, NUP50, NUTM2F, GALNT5, POM121C, ADGRF4, PGA3, LIMS1, FOXD4L6, NPIPA5, HLA-DRB5, PRAMEF19, EYA1, LRRC37A, MCHR1, ZNF256, HRNR, FAM20A, PRB4, KIR2DL3, SLC35G4, OR2T5, PRSS12, METTL2B, MST1, NBPF20, SRRM1, ANXA8, GOLGA8M, CKAP4, OR4M2, LILRA5, CRYBG2, PRAMEF5, KRTAP5-4, ZNF705D, ARHGAP21, DUOX2, HLA-DQA2, SATB1, TNXB, MUC20, EOLA2, PRAMEF22, PGS1, ZNF462, KBTBD6, GOLGA8B, MBD3L4, RTN4, MYH7, FOXD4L1, MRPL44, FOXD4L5, ADARB2, CD24, TRIM61, SLC8A3, PNPT1, SIPA1L1, PUM1, CNTN5, TNS4, PCDHA7, SPATA6L, KRT17, UGT2B28, LILRA1, ANKIB1, GOLGA8A, NOMO3, SPATA31A3, NACAD, PDE4DIP, LRRC37A3, SBSN, TYW1, YY1AP1, ADAM29, HLA-B, NPIPB5, TREML2, NPIPB9, PCNT, MUC4, CTAGE9, KRT6B, CYP4A11, MBD3L3, ANKRD36, RGPD3, NBPF14, SVIL, PGA4, OR1D5, RHPN2, KRTAP10-7, OR2T29, AGAP9, BLTP2, POTED, GTF2I, IFT122, C16orf96, MEF2A, NUTM2G, PCDHGB7, MRPL51, HNRNPH1, AXIN1, ATP13A5, GNAQ, KRT6A, TUBGCP5, FOLH1, AMY2B, MUC17, GOLGA6L4, GABBR1, TIMM23, MTMR11, SLC35G5, DYNC2H1, EPB41L3, CLEC18A, LAMA2, FAM149B1, AGAP5, ANKS1A, PDGFC, GJA10, ZNF705A, UNC13D, ZNG1E, PARP4, ELMO1, TTC21A, GCC2, CEP95, KRTAP5-7, MAGEA3, ZNG1A, NEB, RGPD4, GOLGA6L9, ZP2, HEMGN, KRT6C, LRRFIP2, NPIPB6, ZNF324, CLEC18C, OR2T4, COL6A3, CD244, OR4M1, CDR2, KRTAP1-1
